Gene lists read by software from the paper's tables and supplementary files (Rummagene). Names were converted to human gene symbols, whatever the organism studied; row order is not kept.

Genes (2399): AACS, AADACL3, AATF, ABCA12, ABCA5, ABCA7, ABCB1, ABCC4, ABCC6, ABCE1, ABCG2, ABHD17C, ABRAXAS1, ABTB1, ACAD10, ACAD9, ACAT2, ACBD6, ACBD7, ACER2, ACHE, ACKR3, ACLY, ACOT11, ACOT7, ACOX3, ACP3, ACSL3, ACSL4, ACSL5, ACTA1, ACTA2, ACTC1, ACTG2, ACTN1, ACTN4, ACVR1, ACY1, ADA, ADA2, ADAM12, ADAM17, ADAM23, ADAM8, ADAMTS17, ADAMTS18, ADAMTS6, ADAMTS7, ADAT2, ADCY5, ADD3, ADGRE2, ADGRG6, ADGRL2, ADHFE1, ADPRH, ADRA1B, ADSS2, AEBP2, AEN, AFAP1L1, AGAP3, AGAP9, AGBL4, AGRN, AGTPBP1, AHI1, AHNAK2, AHRR, AIFM1, AJAP1, AJUBA, AK4, AKAP12, AKAP5, AKR1C1, AKR1C2, AKT1, ALCAM, ALDH1A3, ALDH1L1, ALDH6A1, ALDH7A1, ALDH9A1, ALG10B, ALOX15, ALPK2, AMMECR1, AMOTL2, AMPD2, AMPD3, ANGEL2, ANGPTL2, ANK1, ANK3, ANKLE1, ANKRD1, ANKRD23, ANKRD33, ANKRD33B, ANKRD46, ANKS1A, ANKZF1, ANO10, ANO4, ANO5, ANO6, ANO9, ANOS1, ANXA11, ANXA2, AP1B1, AP1G2, AP1S3, AP2M1, APCDD1, APEH, API5, APMAP, APOB, APOBEC3B, APOBEC3C, APOBEC3F, APOBEC3G, APOC1, APOE, APOL2, APOO, APOOL, AQP3, ARAP3, AREL1, ARHGAP18, ARHGAP8, ARHGDIG, ARHGEF26, ARHGEF28, ARHGEF35, ARHGEF5, ARL13B, ARL15, ARL4D, ARL6IP5, ARMCX1, ARRB1, ARRDC2, ARRDC3, ARRDC4, ARSB, ARSI, ARSJ, ASCL4, ASS1, ASXL1, ATF1, ATF4, ATG16L2, ATG4A, ATG4C, ATG9A, ATG9B, ATL3, ATN1, ATOX1, ATP10B, ATP10D, ATP11C, ATP13A2, ATP1A2, ATP1B1, ATP2B1, ATP2C2, ATP6AP2, ATP6V0A4, ATP6V0E1, ATP6V0E2, ATP6V1B1, ATP6V1E1, ATP6V1F, ATP6V1G2, ATP7B, ATP8B1, ATP8B4, ATRAID, AUNIP, AURKC, AVPI1, AXIN2, AZIN2, B2M, B3GALNT1, B3GNT7, B4GALNT3, B4GALNT4, B4GALT1, BABAM2, BACE1, BACE2, BAG4, BAG6, BAHD1, BAMBI, BBS2, BBS9, BCAM, BCAR1, BCAT2, BCL11A, BCL6B, BCLAF1, BCLAF3, BCORL1, BCS1L, BDH1, BEAN1, BET1, BEX2, BEX3, BEX4, BKGD, BLCAP, BLVRB, BMP4, BMP5, BMP7, BMPER, BNIPL, BOK, BORCS6, BORCS7, BPGM, BRAF, BRD2, BRD8, BRSK1, BRWD1, BSG, BST2, BTF3, BTF3L4, BTG2, BTN3A2, C11orf87, C12orf57, C12orf76, C16orf54, C19orf33, C19orf38, C1QL2, C1QL3, C1QL4, C1QTNF1, C1QTNF6, C1orf198, C20orf204, C21orf140, C2CD2, C3orf52, C5, C5orf15, C5orf63, C6orf62, CA11, CA3, CA5B, CA8, CAB39, CACNA1F, CACNA1H, CACNB3, CACNG4, CACNG8, CAD, CADM1, CADM2, CADM4, CALB2, CALCOCO2, CALHM4, CALHM5, CALM3, CALR, CALU, CAMK1D, CAMK1G, CAMLG, CAMSAP1, CAMTA2, CAP2, CAPN3, CAPS, CAPS2, CARD10, CARD11, CARHSP1, CARMIL1, CARMIL2, CASK, CASP10, CASP8, CASQ1, CAV1, CAV2, CBFA2T3, CBLB, CBLN1, CBR3, CBX7, CC2D2A, CCBE1, CCDC107, CCDC112, CCDC125, CCDC126, CCDC163, CCDC169-SOHLH2, CCDC175, CCDC183, CCDC28A, CCDC32, CCDC40, CCDC47, CCDC50, CCDC60, CCDC69, CCDC77, CCDC8, CCDC80, CCDC88A, CCDC88B, CCL2, CCN1, CCN2, CCND1, CCND3, CCNDBP1, CCNG1, CCNJL, CCR6, CD14, CD151, CD22, CD274, CD40, CD44, CD74, CD79B, CD82, CD99L2, CDC14A, CDC42, CDC42EP3, CDC42EP4, CDC42EP5, CDC50A, CDH1, CDH11, CDH12, CDH2, CDH24, CDH3, CDH4, CDH6, CDIN1, CDK16, CDKN1A, CDKN1B, CDKN1C, CDX2, CDYL, CEACAM1, CEBPA, CEBPB, CEL, CELSR1, CEMIP2, CEP120, CEP128, CEP192, CERS6, CES1, CFAP43, CFAP70, CFLAR, CGGBP1, CGN, CHCHD2, CHCHD7, CHD3, CHM, CHMP4B, CHRAC1, CHRM2, CHST15, CILK1, CIRSR, CITED4, CKAP2L, CKB, CKLF, CLCN1, CLCN4, CLCNKA, CLDN10, CLDN15, CLDN2, CLDN3, CLDN4, CLDN6, CLDND2, CLIC1, CLIC2, CLINT1, CLIP2, CLK1, CLK4, CLPTM1L, CLPX, CLU, CMBL, CMTM3, CMTM7, CNIH2, CNN1, CNNM3, CNOT12, CNOT3, CNPY4, CNR1, CNTN1, CNTNAP2, CNTNAP3, CNTNAP3B, CNTRL, COL10A1, COL14A1, COL17A1, COL18A1, COL1A1, COL26A1, COL3A1, COL4A5, COL5A1, COL9A3, COLEC12, COMMD2, COMT, COP1, COQ8A, COTL1, COX20, CPAMD8, CPPED1, CPS1, CPT1C, CPVL, CRABP2, CRAT, CREB5, CREBRF, CREG2, CRELD2, CREM, CRH, CRHBP, CRIP1, CRISPLD1, CRISPLD2, CRY2, CRYL1, CS, CSF1, CSF2RA, CSF3R, CSKMT, CSNK1A1, CSNK1D, CSRNP1, CSRP1, CSRP2, CTC1, CTDSP2, CTDSPL, CTNND1, CTSF, CTSL, CUL4B, CUX1, CXCL12, CXCL14, CXCL16, CYBA, CYBRD1, CYGB, CYLD, CYP19A1, CYP24A1, CYP2S1, CYP3A5, CYP3A7, CYP4V2, CYRIA, CYSTM1, CYTH2, CYYR1, D2HGDH, DAAM1, DAB2, DACH1, DACT1, DAPK1, DAPK2, DAPK3, DBN1, DBNDD1, DBNDD2, DBP, DCAF11, DCAF12L1, DCAF17, DCAF4, DCBLD1, DCDC2, DCLK2, DCN, DCP1A, DCP1B, DCP2, DCT, DDR2, DDX18, DDX3X, DDX5, DEDD2, DENND2D, DENND4A, DENND6A, DERL1, DGLUCY, DHRS2, DHRS7B, DHTKD1, DHX30, DIAPH2, DIS3L, DLC1, DLG2, DLGAP1, DLGAP2, DLGAP4, DLX2, DMAC1, DMD, DMRT2, DMXL2, DNAAF19, DNAAF9, DNAH11, DNAH6, DNAI3, DNAJB1, DNAJB6, DNAJC1, DND1, DNM1, DOCK11, DOCK8, DOCK9, DOK4, DOK5, DPF1, DPF2, DPH3, DPP10, DPP3, DPPA2, DQX1, DRC4, DRC8, DRD2, DSC3, DSCAM, DSEL, DTD2, DTX3L, DTX4, DUSP11, DUSP14, DUSP15, DUSP16, DUSP23, DUSP4, DVL1, DVL2, DYRK2, EBI3, EBP, ECH1, ECI2, EDA2R, EDARADD, EDC3, EDIL3, EDNRA, EDNRB, EEF1A2, EEF2, EEF2K, EEIG1, EEIG2, EFCAB13, EFEMP1, EFHD2, EFNA2, EFNA5, EFNB1, EFR3B, EGF, EGFL7, EHD1, EHD2, EID2, EIF1AX, EIF2S3, EIF3C, EIF3CL, EIF3D, EIF3E, EIF3M, EIF4A2, EIF4B, EIF4G2, ELAC2, ELAVL2, ELF3, ELMO3, ELMOD1, ELN, ELOVL6, ELP2, EMC1, EMC10, EMC2, EML1, EML2, EN1, ENC1, ENDOD1, ENDOV, ENHO, ENOX2, ENPP1, ENTPD4, EOGT, EPB41L1, EPB41L3, EPB41L4B, EPDR1, EPHA1, EPHA2, EPHA8, EPHB2, EPHB3, EPHB6, EPM2AIP1, EPSTI1, ERAP2, ERBB3, ERC1, ERCC5, ERICH1, ERLIN1, ERP27, ERRFI1, ESD, ESPN, ESRRA, ESYT1, ETFA, ETHE1, ETS2, ETV3L, ETV4, EVA1A, EXOC3, EYA2, FAABTP, FAAH, FADS1, FADS2, FAM110A, FAM117B, FAM120C, FAM131B, FAM156A, FAM180B, FAM199X, FAM20A, FAM217B, FAM219A, FAM8A1, FARP1, FAS, FASTKD5, FAT2, FAT3, FAXDC2, FBLIM1, FBN3, FBXO32, FBXO8, FBXW2, FBXW4, FBXW8, FCGRT, FCHO1, FDXR, FERMT2, FGF2, FGF9, FGFR3, FGGY, FHL2, FHOD3, FIGNL1, FILIP1L, FKBP1A, FKBP5, FLNA, FLVCR2, FLYWCH1, FLYWCH2, FMN2, FMO1, FNDC3A, FNDC5, FOXA1, FOXA3, FOXJ1, FOXJ3, FOXK1, FOXN3, FOXO1, FOXO4, FRA10AC1, FRAT2, FRMD4B, FRMD6, FRMPD3, FSCN1, FSD1, FSIP2, FST, FSTL4, FTH1, FTL, FUNDC1, FUT4, FUT9, FXYD3, FZD4, FZD5, FZD7, GABPA, GABRE, GABRP, GADD45B, GAGE10, GALNS, GALNT10, GALNT13, GALNT6, GALT, GANAB, GAPDH, GAS1, GAS2L1, GAS6, GASK1B, GATA2, GATA3, GATA6, GATM, GBGT1, GCNT2, GDF11, GDF15, GDF6, GDNF, GDPD5, GEM, GEMIN8, GFPT2, GGA1, GGA2, GINM1, GJA1, GJA3, GJA5, GJD3, GLDC, GLE1, GLI2, GLIPR1, GLUD1, GMDS, GMPPB, GNAI1, GNAT3, GNG12, GNG2, GNG4, GNPDA1, GOLGA1, GOLGA8A, GOLGA8B, GOLGB1, GOLIM4, GOLPH3L, GORASP1, GOSR1, GOSR2, GOT2, GPAT4, GPC2, GPC3, GPC4, GPC6, GPD1L, GPHN, GPHRA, GPR153, GPR155, GPR160, GPR173, GPR20, GPR26, GPR50, GPRC5B, GPRIN1, GPRIN3, GPX3, GRAMD2A, GRAMD2B, GRB7, GRHL2, GRIK1, GRIN2D, GRIN3A, GRIP1, GRIP2, GRIPAP1, GRK5, GRPR, GRSF1, GSDMB, GSDMD, GSKIP, GSN, GSR, GSTK1, GSTM2, GSTM4, GTF2H2, GUCY1A1, GUCY1B1, GUCY2F, H3-3B, HACD1, HACD3, HACD4, HACE1, HADHA, HAPLN1, HAPLN4, HCAR1, HCAR2, HCN2, HDAC10, HDAC11, HDGFL3, HDX, HECTD2, HECTD3, HEPH, HERC3, HERC5, HERPUD1, HES2, HES3, HES4, HES6, HHIP, HIBADH, HIC2, HK1, HLA-A, HLA-C, HLA-DOA, HLA-DQB1, HLA-E, HLTF, HM13, HMCN1, HMCN2, HMGA1, HMGA2, HMGB1, HMGN1, HNMT, HNRNPUL1, HOMER1, HOMER3, HOXA3, HOXA5, HOXC13, HP1BP3, HPGD, HPRT1, HPS5, HPSE, HRC, HS1BP3, HS6ST2, HSBP1L1, HSD17B11, HSD17B12, HSD17B4, HSD3B1, HSP90B1, HSPA13, HSPA1B, HSPA2, HSPA5, HSPB8, HTR1D, HTR1E, HTR2C, HTR7, HTRA1, HTT, HYAL2, HYCC2, HYOU1, IAH1, ICAM5, ID1, IFI16, IFI27L2, IFIH1, IFITM1, IFITM2, IFITM3, IFNAR2, IGBP1, IGDCC3, IGDCC4, IGF2, IGFBP2, IGFBP3, IGFBP4, IGFBP7, IGFBPL1, IGIP, IGSF1, IK, IKBIP, IKBKB, IKBKE, IKZF4, IL13RA1, IL16, IL20RA, IL2RB, IL32, ILRUN, IMMP2L, IMPDH1, INF2, INKA2, INPP5D, INSR, INTU, IQCJ-SCHIP1, IRAK1, IRF1, IRF2, IRS1, IRS2, IRX1, IRX2, ISCU, ISL1, ITGA4, ITGA9, ITGAV, ITGB2, ITGB5, ITGB6, ITM2C, ITPKC, ITPR2, ITSN2, IVNS1ABP, JADE2, JADE3, JARID2, JMY, JPH1, JRKL, JUN, JUP, KANK1, KAT2B, KATNAL2, KATNBL1, KCNAB1, KCND2, KCNE5, KCNF1, KCNG1, KCNJ10, KCNJ13, KCNJ15, KCNJ8, KCNK5, KCNMA1, KCNMB4, KCNN1, KCNN4, KCNS1, KCNT2, KCTD10, KCTD17, KDM1A, KDM4C, KDM5C, KDR, KDSR, KHDC4, KHDRBS3, KIAA1143, KIAA1191, KIAA1549L, KIAA1614, KIF13B, KIF1A, KIF21A, KIF26B, KIF3B, KIF5C, KIRREL1, KIZ, KLC1, KLC2, KLHL13, KLHL15, KLHL24, KLHL35, KLHL9, KLRC2, KLRF1, KRR1, KRT15, KRT19, KRT81, KTN1, L1TD1, L3MBTL3, L3MBTL4, LAMA1, LAMC1, LAMP3, LAP3, LAPTM4B, LARP6, LASP1, LATS2, LCTL, LDAF1, LDAH, LDLR, LDLRAD4, LEFTY1, LEFTY2, LEPROTL1, LETMD1, LGALS3, LGALS3BP, LGALS8, LGI2, LGI4, LGR6, LHFPL4, LHX5, LIFR, LIG3, LIMA1, LIMD2, LIMK2, LIMS1, LIMS2, LIN28B, LITAF, LLPH, LMAN2, LMBRD1, LMNB2, LMO1, LMO2, LMO4, LMO7, LOX, LOXL1, LOXL2, LPAR3, LPAR5, LPGAT1, LPXN, LRCH2, LRCH4, LRFN4, LRRC23, LRRC37B, LRRC4, LRRC8A, LRRK1, LRRN1, LRRTM4, LTAP1, LTBP1, LTBR, LURAP1, LUZP2, LY6E, LY6H, LYG1, LYPD1, LYPD3, LYPLAL1, LYRM1, LYST, MACROD1, MAGED2, MAGEF1, MAGEH1, MAGI2, MAK16, MAMDC2, MAML2, MAN1A1, MAN2B1, MANEA, MANF, MANSC1, MAP3K1, MAP3K13, MAP3K3, MAP4K3, MAP4K4, MAP4K5, MAPK6, MAPK8IP1, MAPRE1, MARCKS, MARCKSL1, MARCO, MARK3, MARVELD1, MARVELD2, MASP1, MASTL, MBLAC2, MBNL3, MBOAT1, MBOAT2, MCM2, MCM4, MCOLN2, MDGA2, ME2, MED18, MEF2A, MEF2C, MEGF9, MEIOC, MEIS1, MEIS3, MERTK, MEST, METTL15, METTL27, MEX3C, MFAP2, MFAP5, MFN1, MGAT4A, MGLL, MIB1, MICAL1, MICOS10-NBL1, MICU1, MICU3, MID1IP1, MID2, MIER3, MIF4GD, MIOS, MKNK2, MKRN1, MKRN2, MLF1, MLKL, MLLT11, MLN, MME, MMP10, MMP17, MMP2, MMP9, MMRN2, MOB3B, MOCS1, MORC4, MORF4L2, MOSPD1, MOV10, MOXD1, MPDZ, MPP1, MPPE1, MPRIP, MPZL1, MRC2, MRE11, MRPL14, MRRF, MSANTD3, MSI2, MSRB3, MTA3, MTM1, MTMR1, MTMR7, MTOR, MUC12, MUC16, MUC19, MUC3A, MVB12A, MXD1, MXI1, MXRA8, MYBL1, MYCL, MYCT1, MYH14, MYH15, MYH7B, MYL5, MYL6, MYL9, MYO15B, MYO18A, MYO19, MYO5B, MYO7A, MYOF, MYOM2, MYORG, MYOZ1, N4BP2L1, NAB1, NABP2, NADSYN1, NAGA, NAGK, NAIP, NALF1, NAMPT, NAPRT, NARS1, NAV2, NBPF1, NBPF15, NCAM1, NCAM2, NCEH1, NCOA4, NCS1, NDFIP1, NDN, NDNF, NDST1, NDUFAF2, NDUFS5, NDUFV1, NDUFV3, NECTIN1, NECTIN4, NEDD4L, NES, NETO2, NEURL1, NEXN, NFATC1, NFATC2, NFIB, NFKBIA, NGRN, NHLRC3, NHS, NHSL1, NID2, NINJ1, NIPA2, NIPSNAP1, NIPSNAP2, NISCH, NIT2, NKAIN1, NKAIN4, NKD1, NKD2, NKPD1, NLGN2, NLGN3, NLGN4X, NLN, NLRC5, NLRP2, NMD3, NME3, NME4, NMNAT2, NNAT, NOA1, NOC4L, NOL3, NOL4, NOL4L, NOMO3, NOS2, NOTCH1, NOTCH3, NOTCH4, NOTUM, NOX4, NPAS4, NPC2, NPEPPS, NPHP3, NPIPA7, NPIPA8, NPNT, NPTN, NQO2, NR2C1, NR2F2, NR6A1, NREP, NRK, NSMCE1, NT5DC2, NT5E, NUAK1, NUDCD3, NUDT12, NUDT4B, NUMBL, NUP88, NUPR1, NXF1, NXPH2, NXPH4, NXT2, NYAP1, NYNRIN, OAF, OCA2, OCRL, ODAPH, OFD1, OGDHL, OGG1, OGT, OLFML1, OMA1, OPHN1, OR2A4, ORAI3, ORMDL1, ORMDL3, OSBPL3, OSBPL6, OSBPL9, OSR1, OTUD3, OTUD5, OTX1, OVOL1, OXR1, OXTR, P2RX3, P2RX4, PABIR2, PABIR3, PABPC1, PABPC1L2B, PABPC4, PACSIN2, PAIP2B, PAK6, PALLD, PANX2, PAOX, PAQR6, PAQR7, PARP9, PATL1, PBX1, PBXIP1, PC, PCCA, PCDH1, PCDH17, PCDH7, PCDH9, PCDHA12, PCDHB10, PCDHB12, PCDHB13, PCDHB14, PCDHB16, PCDHB3, PCDHB5, PCDHB8, PCDHB9, PCDHGA6, PCDHGA8, PCDHGB4, PCDHGC3, PCGF3, PCMTD1, PCP4, PCSK7, PCTP, PCYT1B, PDCD4, PDCL, PDE3B, PDE4D, PDE9A, PDGFC, PDGFD, PDIA2, PDIA3, PDIA4, PDIA6, PDK2, PDK3, PDLIM2, PDLIM7, PDPN, PDPR, PDRG1, PDXDC1, PDZD2, PDZD7, PDZRN3, PEA15, PEF1, PEG3, PENK, PEX12, PEX6, PFKFB3, PFN2, PGAM1, PGAM5, PGD, PGF, PGS1, PHF6, PHGDH, PHKA2, PHLDA2, PHLDB2, PHLDB3, PIEZO1, PIEZO2, PIGA, PIGT, PIGW, PIGX, PIGZ, PIK3IP1, PIK3R1, PIM2, PINK1, PIP4K2A, PISD, PITPNC1, PITRM1, PITX1, PITX2, PIWIL2, PJA1, PJVK, PKIA, PKIB, PKN2, PKP2, PKP3, PLA2G12A, PLAC8, PLAG1, PLAU, PLCB1, PLCB3, PLCB4, PLCD1, PLCXD2, PLCXD3, PLD3, PLD5, PLD6, PLEKHA6, PLEKHA7, PLEKHF1, PLEKHG1, PLEKHG2, PLEKHG4B, PLEKHH2, PLIN2, PLOD1, PLPPR3, PLSCR1, PLTP, PLXDC2, PMEPA1, PML, PMPCB, PNMA1, PNMA8B, PNPLA2, PNPLA8, PNPO, PNRC1, POFUT1, POGLUT3, POLA1, POLI, POLM, POLR1D, POLR2F, POMZP3, POPDC2, PORCN, POSTN, POTEF, POU2AF3, POU2F3, PPA1, PPIC, PPIL3, PPM1A, PPP1R14B, PPP2R2B, PPP6R3, PRAG1, PRDM5, PRDX4, PRKAB1, PRKCD, PRKD3, PRKX, PRMT2IP, PRNP, PROM2, PROS1, PRPF38B, PRPS1, PRPS2, PRR5, PRRG1, PRRG3, PRRG4, PRTFDC1, PRTG, PRXL2A, PSD4, PSG2, PSG7, PSMB8, PSMD10, PSME1, PSMG2, PSTPIP2, PTCHD4, PTER, PTGES, PTGR1, PTGR3, PTHLH, PTK7, PTPN14, PTPRD, PTPRS, PTPRZ1, PUDP, PUM2, PURA, PVRIG, PWWP3B, PYGO1, QNG1, RAB11FIP4, RAB15, RAB1B, RAB20, RAB22A, RAB29, RAB34, RAB38, RAB39B, RAB3D, RAB3IL1, RAB40A, RAB9A, RAB9B, RAC1, RAC2, RACK1, RAD21, RADX, RAF1, RALB, RALBP1, RANBP17, RAP2C, RASA3, RASEF, RASGEF1A, RASGEF1B, RASGRF2, RASGRP1, RASL10A, RASL11A, RASL12, RASSF8, RBL2, RBM38, RBM41, RBM47, RBMS1, RBMX2, RCBTB2, RCN3, RCOR1, RDH11, RELN, RETREG3, REXO4, RFK, RGL4, RGMA, RGPD2, RGPD4, RGS10, RGS14, RGS16, RGS2, RHBDD1, RHBDL3, RHOB, RHOBTB2, RHOBTB3, RIBC1, RICTOR, RIN1, RIN3, RIOK3, RIOX2, RIPPLY3, RIT1, RMND5A, RND1, RND3, RNF10, RNF112, RNF168, RNF187, RNF20, RNF207, RNF212, RNF217, RNF24, RNF4, RNPEPL1, ROBO1, ROBO2, ROR1, RP2, RPE, RPGR, RPL10A, RPL12, RPL14, RPL18, RPL18A, RPL22L1, RPL24, RPL29, RPL3, RPL32, RPL34, RPL36, RPL36A, RPL38, RPL39, RPN2, RPRD1B, RPS10, RPS14, RPS15A, RPS18, RPS19, RPS23, RPS26, RPS27L, RPS29, RPS3, RPS4X, RPS6KA3, RPS9, RPSA2, RPUSD4, RRAGA, RSPO1, RSPO3, RTL9, RTN1, RTN4R, RUNX1, RUNX1T1, RWDD2B, RYR3, S100A10, S100A11, S100A13, S100A16, S100A3, S100A4, S100A6, S100A7, S100P, SACK1F, SACS, SAMD1, SAMD3, SANBR, SAP25, SAP30, SAR1B, SAT1, SAXO4, SBK1, SCAMP1, SCAMP5, SCARA3, SCD5, SCHIP1, SCML1, SCN11A, SCNN1A, SCNN1B, SCUBE3, SDC1, SDC2, SDCBP, SDCBP2, SDHA, SDK1, SDSL, SEC24D, SEC31B, SECISBP2L, SELENOP, SEMA3A, SEMA3C, SEMA3D, SEMA7A, SENP7, SEPTIN3, SERF2, SERP2, SERPINA1, SERPINA5, SERPINB1, SERPINE1, SERPINF2, SERPING1, SERPINH1, SERTAD4, SESN1, SETD7, SF3A1, SF3B1, SF3B4, SFMBT2, SGPP1, SH2D1A, SH3BP1, SH3BP5, SH3GL1, SH3GL3, SH3GLB2, SH3KBP1, SH3RF1, SHISA4, SIGLEC6, SIGMAR1, SIL1, SIN3B, SIPA1L2, SIRPA, SIRPB1, SKIL, SLC10A4, SLC11A2, SLC12A2, SLC13A4, SLC15A2, SLC15A4, SLC16A1, SLC16A10, SLC16A12, SLC16A14, SLC16A2, SLC16A3, SLC16A8, SLC16A9, SLC17A5, SLC18A3, SLC1A3, SLC1A5, SLC1A6, SLC22A15, SLC22A17, SLC23A2, SLC24A3, SLC25A23, SLC25A25, SLC25A27, SLC25A4, SLC25A43, SLC25A48, SLC27A1, SLC27A4, SLC29A1, SLC29A3, SLC2A13, SLC30A8, SLC35A1, SLC35C1, SLC37A3, SLC38A4, SLC39A2, SLC39A3, SLC39A8, SLC3A2, SLC43A3, SLC44A2, SLC44A3, SLC44A5, SLC46A1, SLC4A8, SLC52A3, SLC67A1, SLC6A11, SLC6A8, SLC71A2, SLC7A1, SLC7A11, SLC7A2, SLC7A5, SLC7A8, SLC8A1, SLC9A3, SLC9A7, SLC9C2, SLCO2A1, SLCO3A1, SLCO4C1, SLFN12, SLFN13, SLITRK6, SMAD3, SMAD7, SMARCA1, SMARCD1, SMARCD2, SMC1A, SMCHD1, SMN1, SMN2, SMOC1, SMOC2, SMPD1, SMPDL3A, SMPDL3B, SMS, SMURF1, SMYD3, SNAP23, SNAPC1, SNCAIP, SNCG, SNRK, SNRPN, SNURF, SNX12, SNX3, SNX30, SNX33, SOAT1, SOD3, SORCS1, SORL1, SORT1, SOST, SOX13, SOX15, SOX2, SP100, SP4, SP6, SPAG17, SPAG9, SPARCL1, SPATA18, SPATA20, SPATS1, SPATS2, SPATS2L, SPEG, SPIN3, SPINT2, SPOCK1, SPOCK3, SPP1, SPR, SPRY2, SPSB1, SPTBN1, SPTBN2, SPTBN5, SPTLC2, SPTLC3, SQSTM1, SRF, SRPX2, SRR, SRRM4, SRSF6, SSC4D, SSC5D, SSR4, ST3GAL1, ST3GAL4, ST3GAL5, ST6GAL1, ST6GALNAC3, ST6GALNAC6, ST7L, STAG2, STAMBPL1, STAP2, STAT5A, STAT6, STC1, STC2, STEAP3, STIM2, STK17B, STK26, STK39, STN1, STOM, STON1-GTF2A1L, STON2, STPG3, STRA6, STRBP, STRN4, STS, STX16, STX17, STX6, STXBP1, STYK1, SUCO, SULF2, SUMF2, SUOX, SUPT5H, SUSD4, SUSD6, SVIP, SVOPL, SYBU, SYCP2, SYCP2L, SYDE1, SYNGR1, SYNPO2, SYPL1, SYT1, SYT11, SYT12, SYT14, SYTL4, SYTL5, TAB2, TAB3, TADA3, TAF4B, TAF5, TAFA5, TAGLN, TAPBPL, TAS2R5, TBC1D16, TBC1D17, TBC1D2B, TBC1D4, TBC1D8B, TBC1D9B, TBL1Y, TBX15, TCEAL1, TCEAL2, TCEAL3, TCEAL4, TCEAL5, TCEAL7, TCEAL8, TCEAL9, TCEANC, TCF3, TCF4, TCF7L2, TCFL5, TCIM, TCN2, TCTN1, TDG, TDRD3, TEAD1, TEAD2, TEDC1, TENM2, TENM3, TENT5A, TERF2IP, TES, TESK2, TFAP2B, TFE3, TFEB, TFPI, TFRC, TGFB3, TGFBR3, TGIF1, TGM4, THBS1, THNSL2, THOC3, THUMPD3, TIMM23, TIMM23B, TIMM8A, TLCD4, TLE2, TLE5, TLN2, TLR3, TM2D3, TM6SF2, TM9SF4, TMBIM1, TMC4, TMC5, TMC7, TMCO4, TMCO6, TMED9, TMEFF2, TMEM101, TMEM117, TMEM121B, TMEM123, TMEM132A, TMEM132C, TMEM135, TMEM141, TMEM158, TMEM164, TMEM165, TMEM175, TMEM176A, TMEM176B, TMEM187, TMEM200A, TMEM200C, TMEM219, TMEM243, TMEM266, TMEM47, TMEM51, TMEM54, TMEM63A, TMEM87B, TMEM92, TMPO, TMPRSS11F, TMPRSS13, TMSB15B, TMSB4X, TMT1A, TMTC1, TMX3, TMX4, TNFAIP2, TNFRSF10B, TNFRSF10C, TNFRSF12A, TNFRSF19, TNFRSF1B, TNFSF9, TNKS, TNNT3, TNS1, TNS3, TNXB, TOM1L2, TOMM20, TOMM70, TOP1MT, TOP2A, TOP6BL, TOR1AIP2, TOR4A, TP53, TP53INP1, TP73, TPM1, TPM2, TPM4, TPRA1, TPRG1L, TPX2, TRAF2, TRANK1, TRAPPC2, TRAPPC4, TRAPPC9, TRIM14, TRIM16, TRIM17, TRIM25, TRIM27, TRIM29, TRIM32, TRIM38, TRIM58, TRIM6, TRIM62, TRIM66, TRIM7, TRIP10, TRIQK, TRMT1L, TRO, TRPC5, TRPC5OS, TRPM3, TRPS1, TRPV2, TRPV3, TRPV6, TSC1, TSC22D3, TSC22D4, TSFM, TSHZ1, TSHZ2, TSLIG1, TSLIG2, TSPAN15, TSPAN5, TSPOAP1, TSPYL2, TSPYL5, TSTD1, TTC27, TTC32, TTC38, TTC9, TUBA3D, TUBB, TUBB3, TUBG1, TVP23B, TVP23C-CDRT4, TWF1, TWIST2, TWSG1, TXN, TXNDC15, TXNDC16, TXNIP, TXNRD3, TYW1B, UAP1L1, UBA1, UBALD2, UBB, UBE2D1, UBE2G1, UBE2H, UBE2J1, UBE2L3, UBE2L6, UBE2O, UBE4A, UBIAD1, UBL4A, UBN2, UBXN2A, UBXN4, UCHL1, UCP2, UFL1, UGP2, UHRF1, UNC13D, UNC5B, UNC93B1, UQCC1, UQCRC2, URB1, USB1, USHBP1, USP11, USP12, USP39, USP40, USP46, USP5, UTP18, UTY, UVRAG, VAMP5, VASH1, VASH2, VASN, VCAN, VCL, VEPH1, VGF, VGLL3, VGLL4, VOPP1, VPS13B, VPS33B, VPS45, VSIG10L, VSTM2L, VWA3A, VWC2, VWCE, VWDE, WASF1, WASHC2C, WBP1, WDR19, WDR44, WDR86, WDTC1, WHAMM, WHRN, WIPI2, WLS, WNT10A, WNT3, WNT4, WNT6, WNT7A, WNT7B, WWC2, WWC3, WWOX, WWP1, WWTR1, XDH, XKR4, XKR6, XPR1, YWHAZ, ZAN, ZAR1L, ZBED11, ZBED5, ZBTB1, ZBTB33, ZBTB40, ZC2HC1A, ZC3HAV1, ZCCHC12, ZCCHC3, ZDHHC9, ZER1, ZFAND3, ZFHX4, ZFYVE16, ZIK1, ZMAT3, ZMIZ1, ZMYND11, ZNF107, ZNF117, ZNF124, ZNF175, ZNF214, ZNF215, ZNF217, ZNF224, ZNF251, ZNF280B, ZNF280C, ZNF280D, ZNF283, ZNF284, ZNF285, ZNF33B, ZNF365, ZNF385A, ZNF385B, ZNF385C, ZNF395, ZNF43, ZNF439, ZNF467, ZNF471, ZNF48, ZNF487, ZNF492, ZNF501, ZNF513, ZNF514, ZNF521, ZNF550, ZNF552, ZNF555, ZNF558, ZNF562, ZNF572, ZNF577, ZNF581, ZNF584, ZNF596, ZNF600, ZNF618, ZNF641, ZNF667, ZNF676, ZNF677, ZNF681, ZNF691, ZNF697, ZNF71, ZNF717, ZNF718, ZNF729, ZNF730, ZNF761, ZNF780A, ZNF83, ZNF835, ZNF841, ZNF850, ZNF862, ZNF92, ZNHIT6, ZNRF3, ZSCAN26
Column: DataSheet2.XLSX-20-LOC100288123
Caption: Click here for additional data file

Paper: PMC8554124 (part 5 of 20)
